Gene lists read by software from the paper's tables and supplementary files (Rummagene). Names were converted to human gene symbols, whatever the organism studied; row order is not kept.

Genes (264): ABCB10, ABCB6, ABRAXAS2, ACADSB, ACSL1, ACSL3, ACSL4, ACTBL2, ACTC1, ACVR1B, AHCY, AIFM2, AKR1C1, AKR1C2, AKR1C3, ALDOA, ALOX12, ALOX15, ALOX15B, ALYREF, ANO6, ANXA1, ATF4, ATG16L1, ATG5, ATG7, ATP5F1A, ATP5F1B, AURKA, BANF1, BAP1, BECN1, BMAL1, CA9, CARS1, CASP8, CBS, CBX3, CCL5, CCT3, CCT4, CCT5, CCT6A, CCT8, CD44, CD82, CDKN2A, CFL1, CFTR, CISD1, CKB, CNBP, CNTNAP4, CTSB, CYB5R1, DAZAP1, DECR1, DHX9, DLD, DLST, DNAJB6, DPYSL2, DUT, EGLN1, EIF4A1, ELAVL1, ENO2, EPAS1, ERH, EWSR1, FAM120A, FANCD2, FASN, FBXW7, FH, FSCN1, FXN, FZD7, G0S2, G3BP1, GABPB1, GNB3, GOT1, GPI, GPX4, GSK3B, GSTP1, GUCY1A1, H2AC1, H2AC21, HADHA, HDDC3, HELLS, HIF1A, HILPDA, HMGB1, HMGN1, HMOX1, HNRNPA1, HNRNPA3, HNRNPD, HNRNPL, HNRNPM, HP, HSP90B1, HSPA5, HSPA9, HSPB1, IDH1, IDH2, ITGA6, ITGB8, ITIH3, JUN, KBTBD3, KDM4A, KHDRBS1, KIAA1614, KRAS, KSR2, LAMP2, LDHB, LONP1, LRPPRC, LTF, MAP1LC3B, MAP3K5, MAP4, MAPK1, MDM2, MDM4, MIF, MT1G, MUC1, MUC16, MYC, MYH10, MYH9, MYL6B, NACA, NAP1L1, NCOA4, NEDD4, NEDD4L, NF2, NFE2L2, NFS1, NGB, NOLC1, OTUB1, OTUD1, PANX1, PARK7, PCBP1, PCBP3, PDIA3, PDIA4, PDIA6, PEBP1, PFN2, PGK1, PIR, PLA2G6, PLIN2, PLXNA4, POR, PRC1, PRDX1, PRDX2, PRDX6, PRKAA1, PRKAA2, PROM2, PTBP1, PTEN, RACK1, RB1, RBM10, RELA, RIPK1, RNF113A, RPA2, RPL10, RPL13A, RPL15, RPL26, RPL30, RPL34, RPL36A, RPL38, RPL5, RPL7, RPLP0, RPLP2, RPS13, RPS3A, RPS4X, RPS7, RPSA, RTL1, RUFY1, RUFY3, RUVBL1, SAT1, SESN2, SF3B1, SF3B2, SIAH2, SIRT3, SLC25A31, SLC3A2, SLC7A11, SMC3, SNCA, SNRPA, SNRPC, SNRPD1, SNRPD2, SNRPF, SNU13, SOCS1, SREBF1, SRSF8, SSBP1, STYK1, TBC1D5, TEX264, TF, TFAP2A, TFRC, TGFB1, TGFBR1, TIGAR, TNF, TNFAIP3, TP53, TRIM28, TTBK2, TUBA1A, TUBA4B, TUBB4A, UBA1, UBR2, UCHL1, USP44, VAPA, VAPB, VDAC1, VDAC2, VDAC3, VIM, WBP11, WTAP, WWTR1, XRCC5, XRCC6, YAP1, YBX1, YTHDF3, YWHAB, YWHAE, YWHAG, YWHAZ, ZFP36
Column: Table1.XLSX-Supplementary_Table_1-Gene_Symbol
Caption: Click here for additional data file

Genes (15): ATF4, EIF4A1, FASN, FZD7, HSP90B1, MAP1LC3B, MYC, MYH10, PLIN2, POR, SAT1, SNCA, WTAP, YWHAZ, ZFP36
Column: Table3.DOCX-0-Gene
Caption: Click here for additional data file

Genes (14): AKR1C2, ATF4, EIF4A1, FASN, FZD7, HSP90B1, HSPA9, MAP1LC3B, MAP4, MYC, MYH10, PLIN2, POR, WTAP
Column: Table2.DOCX-0-Gene
Caption: Click here for additional data file

Paper: PMC8927736
